Paper: PMC9169189
Gene lists read by software from the paper's tables and supplementary files (Rummagene). Names were converted to human gene symbols, whatever the organism studied; row order is not kept.

Column: JCLA-36-e24464.nxml--Gene_name
Caption: five were collected, and total RNA was extracted using a TRIzol® reagent (cat. no. **1**)  Sequence of gene primersSOX2OCT4NANOGGAPDHOriPEBNA−1miR−302–367KLF4
Genes (5): GAPDH KLF4 NANOG POU5F1 SOX2
